Paper: PMC7694386
Gene lists read by software from the paper's tables and supplementary files (Rummagene). Names were converted to human gene symbols, whatever the organism studied; row order is not kept.

Column: cells-09-02416.nxml--Gene_Name
Caption: 23 proteins a reduced interaction (ratio ≤ 0.75) upon proteasome inhibition (Table 3 and **Table 4**)  Proteins whose interaction with BAG3 was reduced upon proteasome inhibitionWFS1KCTD1GATAD2BC17orf75TMEM245TMEM237RAB11FIP1LRRFIP2LRRFIP1SAP130PRRC2CKIF7MAP3K6AKAP12LARP1GNPTABWARSTMPORPN1CCT4RBBP4YTHDF3RTCB
Genes (23): AKAP12, C17orf75, CCT4, GATAD2B, GNPTAB, KCTD1, KIF7, LARP1, LRRFIP1, LRRFIP2, MAP3K6, PRRC2C, RAB11FIP1, RBBP4, RPN1, RTCB, SAP130, TMEM237, TMEM245, TMPO, WARS1, WFS1, YTHDF3
